Gene lists read by software from the paper's tables and supplementary files (Rummagene). Names were converted to human gene symbols, whatever the organism studied; row order is not kept.

Genes (7): AGAP3, AGAP5, AGAP4, AGAP9, AGAP6, AGAP1, AGAP2
Column: 1487.nxml-Table_1-Gene_symbol; 1487.nxml-Table_1-Ensembl_ID

Paper: PMC11534156
